Paper: PMC9279155
Source: Rummagene, which extracts columns of genes from supplementary tables. Genes are given as human symbols even where the study used another organism, and not in the table's order.

Column: 41586_2022_4798_MOESM4_ESM.xlsx-Cluster_Summary-Human_ortholog
Caption: their behaviour in response to S-CDK and M-CDK activity (Fig. 2a and Supplementary Table **1**)  CDK site classification following S-CDK and M-CDK induction. See the Supplementary Information PDF for the full caption
Genes (54): BDP1, CKAP5, DBNL, DDX54, DIAPH1, DIS3L2, EIF3A, EIF4B, ERCC1, FEN1, GTF2F1, HIRA, INCENP, INPP5J, KIF22, KNOP1, LEMD2, LNPK, LRRC57, MAP3K4, MCM10, MCM4, MDC1, MSH6, NCKIPSD, NCOR1, NOLC1, NUP153, NUP35, ORC1, ORC2, PAN3, PHF12, PPHLN1, PRC1, PRPF3, PUM3, RAD52, RECQL4, RIF1, SAMD4B, SF1, SFR1, SGO1, SMC4, SNX8, SPTY2D1, TMF1, TOPBP1, UBTF, WAPL, WDR43, WDR48, WRNIP1
